Paper: PMC7070090
Source: Rummagene, which extracts columns of genes from supplementary tables. Genes are given as human symbols even where the study used another organism, and not in the table's order.

Column: 42003_2020_853_MOESM2_ESM.xlsx-Fig3g-Sample1; 42003_2020_853_MOESM2_ESM.xlsx-Fig3g-Sample2; 42003_2020_853_MOESM2_ESM.xlsx-Fig3g-Sample3; 42003_2020_853_MOESM2_ESM.xlsx-Fig3g-Sample4
Caption: Supplementary Data
Genes (8): ACTN2 ADRB1 DES MB MYH7 MYL2 MYL3 PLN
